Paper: PMC12082104
Source: Rummagene, which extracts columns of genes from supplementary tables. Genes are given as human symbols even where the study used another organism, and not in the table's order.

Column: BNEO_NEO-2023-000127-mmc1.pdf-8-Unnamed_0
Genes (11): KIR2DL5B, HLA-C, KIR2DS3, KIR2DS5, KIR3DL1, KIR2DS1, KIR2DS2, KIR2DL5A, KIR2DS4, KIR3DS1, KIR2DL2

Column: BNEO_NEO-2023-000127-mmc1.pdf-9-Unnamed_0
Genes (15): KIR3DL3, KIR2DL4, KIR2DL5B, KIR2DL1, KIR3DL2, KIR3DS1, KIR2DS4, KIR2DS1, KIR3DL1, KIR2DL2, KIR2DL5A, KIR2DL3, KIR2DS5, KIR2DS2, KIR2DS3
